Gene lists read by software from the paper's tables and supplementary files (Rummagene). Names were converted to human gene symbols, whatever the organism studied; row order is not kept.

Genes (111): PEX11A, PEX11G, AGXT, MLYCD, PEX14, PEX5L, PEX19, FNDC5, ACSL3, ACOX2, HACL1, POMC, PHYH, PEX16, PEX5, GNPAT, NUDT12, MPV17, SLC27A2, IDH2, MTARC2, SCP2, LDHA, AGPS, DHRS4, ACSF3, TMEM135, SLC25A17, ACSL1, CRAT, PXMP2, PRDX5, DECR2, ACBD5, MDH1, HSD17B4, PEX11B, SOD1, PMVK, PEX7, MVK, ACOX3, MPV17L2, ALDH3A2, RHOC, PEX26, PEX12, ABCD2, NUDT7, TRIM37, AMACR, PEX10, EPHX2, ACSL5, BAAT, DAO, PTGR3, ATAD1, DDO, HAO1, ACOT8, PXMP4, PIPOX, FIS1, IDI2, PEX3, DNM1L, NOS2, ABCD3, LONP2, IDI1, EHHADH, IDE, ACSL6, ACOT1, DNAJC10, ACOX1, ECI2, ACOT2, GSTK1, MPV17L, PAOX, ADH1A, ACAA1, PEX13, HMGCLL1, PRDX1, SOD2, PEX1, HMGCL, CROT, SLC22A5, IDH1, ACOT4, PEX2, XDH, HAO2, ACAT1, ACAD11, FAR1, NUDT19, ISOC1, PECR, ABCD1, PEX6, FAR2, ECH1, ACSL4, ABCD4, CAT, GRHPR
Column: 12575_2025_289_MOESM1_ESM.xlsx-Table_S1-Table_S1_List_of_113_peroxisome-related_genes

Paper: PMC12706935
